Paper: PMC8513712
Gene lists read by software from the paper's tables and supplementary files (Rummagene). Names were converted to human gene symbols, whatever the organism studied; row order is not kept.

Column: ganc-12-217.nxml--DESCRIPTION
Caption: dendritic cells in luminal, HER2-positive, and TNBC subtypes of breast cancer as summarized in **Table 2**  Correlation between DVL-1 expression and markers of immune cells in breast cancerCorB cellCD79AT cellCD3ECD2CD8+ T cellCD8BMonocyteTAMCD68IL10M1 MacrophageIRF5M2 MacrophageVSIG4MS4A4ANeutrophilsITGAMCCR7Natural killer cellsKIR2DL3KIR3DL1KIR3DL2KIR3DL3KIR2DS4Dendritic cellsHLA-DQB1HLA-DRAHLA-DPA1CD1CITGAXTh1STAT4STAT1IFNGTNFTh2STAT6STAT5AIL13TfhIL21Th17TregCCR8STAT5BTGFB1Tcell exhaustionCTLA4HAVCR2GZMB
Genes (36): CCR7, CCR8, CD1C, CD2, CD3E, CD68, CD79A, CD8B, CTLA4, GZMB, HAVCR2, HLA-DPA1, HLA-DQB1, HLA-DRA, IFNG, IL10, IL13, IL21, IRF5, ITGAM, ITGAX, KIR2DL3, KIR2DS4, KIR3DL1, KIR3DL2, KIR3DL3, MS4A4A, STAT1, STAT4, STAT5A, STAT5B, STAT6, STIM1, TGFB1, TNF, VSIG4
